Paper: PMC7367391
Gene lists read by software from the paper's tables and supplementary files (Rummagene). Names were converted to human gene symbols, whatever the organism studied; row order is not kept.

Column: 13567_2020_Article_809.nxml--Genes; 13567_2020_809_MOESM4_ESM.docx-0-Genes; 13567_2020_809_MOESM2_ESM.docx-0-Genes
Caption: To verify the positive prey plasmids, they were retransformed with pDHB-EtMIC**3**  Gene bioinformatics analysis of positive prey plasmidsRP11-478C19.2LGALS3BAG1ZYXSMAD5UTRNENDOULCTC-487M23.8
Genes (5): BAG1 LGALS3 SMAD5 UTRN ZYX
